Paper: PMC11379252
Source: Rummagene, which extracts columns of genes from supplementary tables. Genes are given as human symbols even where the study used another organism, and not in the table's order.

Column: SJG-30-243.nxml-Table_1-MCC
Genes (20): CASP14 CCL3 CCL3L3 CCL7 CRP CSF3 CXCL10 CXCL5 CXCL8 CXCL9 IL17A IL1B IVL LCE3D SPRR1B SPRR2A SPRR2D SPRR2E SPRR2F SPRR3

Column: SJG-30-243.nxml-Table_1-MNC
Genes (20): CASP14 CCL3 CCL7 CRP CSF3 CXCL10 CXCL5 CXCL8 CXCL9 FN1 IL17A IL1B IVL LCE3D SPRR1B SPRR2A SPRR2D SPRR2E SPRR2F SPRR3

Column: SJG-30-243.nxml-Table_1-Degree
Genes (20): CASP14 CCL3 CRP CSF3 CXCL10 CXCL8 CXCL9 FN1 IL17A IL1B IVL KRT5 LCE3D PNLIP SPRR1B SPRR2A SPRR2D SPRR2E SPRR2F SPRR3

Column: SJG-30-243.nxml-Table_1-Closeness
Genes (20): CCL3 CCL3L3 CCL7 CRP CSF3 CXCL10 CXCL5 CXCL8 CXCL9 ESR1 FCGR3A FCGR3B FN1 IL17A IL17F IL1B KRT5 MMP8 SERPINE1 TREM1

Column: SJG-30-243.nxml-Table_1-EPC
Genes (20): CCL3 CCL3L3 CCL7 CCL8 CRP CSF3 CXCL10 CXCL5 CXCL8 CXCL9 FCGR3A FCGR3B FN1 IL17A IL17F IL1B IL22 LBP SERPINE1 TNFAIP6
